Source: Rummagene, which extracts columns of genes from supplementary tables. Genes are given as human symbols even where the study used another organism, and not in the table's order.

Genes (16): CTSG, FOXP1, RGS4, MAPK1, PI16, RGS2, RNF213, MAPK3, CTDP1, GSK3A, TOMM70, YY1, CAV3, TRIM27, PPARA, SFPQ
Column: 41380_2026_3677_MOESM2_ESM.xlsx-S8_gene_sets-Supplmentary_Table_8A_Output_of_gene-set_analysis_containing_all_gene_sets_reaching_Bonferroni-corrected_significance_P_2_94_10_6

Paper: PMC13668672
